Paper: PMC8191104
Gene lists read by software from the paper's tables and supplementary files (Rummagene). Names were converted to human gene symbols, whatever the organism studied; row order is not kept.

Column: 40164_2021_230_MOESM1_ESM.doc-1-Markers
Caption: We retrospectively evaluated 246 patients with HCC who underwent hepatectomy from 2008 to 20**1**  Additional file 1: Figure S1. Flow chart of patient selection. Figure S2. Gating strategy for selection of Siglec-10hi macrophages. Figure S3. Representative images of CD8+ T cells by flow cytometry analysis. Table S1. Characteristics of HCC patients and relationship with intratumoral Siglec-10+ cell infiltration. Table S2. Immunohistochemistry, immunofluorescence and flow cytometry antibodies
Genes (17): CD14, CD19, CD274, CD4, CD68, CD80, CD86, CD8A, CTLA4, GZMB, IL10, IL2, MRC1, NCAM1, PTPRC, TIGIT, ZNF395
